Paper: PMC12220221
Source: Rummagene, which extracts columns of genes from supplementary tables. Genes are given as human symbols even where the study used another organism, and not in the table's order.

Column: 13054_2025_5501_MOESM1_ESM.pdf-2-Abbreviation
Genes (56): ALCAM, ANPEP, AZU1, CASP3, CCL15, CCL16, CCL2, CCL24, CD93, CDH5, CHI3L1, CHIT1, CNTN1, COL1A1, CPA1, CPB1, CSTB, CTSD, CTSZ, CXCL16, DLK1, EGFR, EPHB4, FABP4, GDF15, GP6, GRN, HSPG2, ICAM2, IGFBP1, IGFBP7, IL17RA, IL1R1, IL1R2, IL6R, ITGB2, KLK6, LTBR, MB, MEPE, MMP2, MMP3, MMP9, MPO, PCSK9, PECAM1, PGLYRP1, PI3, PON3, PRTN3, SELE, SELP, SFTPD, SPP1, TIMP4, TNFRSF11B

Column: 13054_2025_5501_MOESM1_ESM.pdf-3-Abbreviation
Genes (65): AARSD1, ADAM15, ADGRB3, ANXA10, AOC1, ASGR1, AXL, BST2, CARHSP1, CCL27, CD163, CD302, CD63, CDH15, CDH17, CEACAM3, CERT1, CETN2, CLSTN1, CRADD, CRIP2, CTF1, DEFB4A, DPEP1, DPEP2, DSG3, DUSP3, ECE1, EIF4B, EPHA10, FAS, FCAR, FGFR2, FHIT, FUT8, GBP2, GGT5, GSTP1, HMOX2, HSP90B1, IFI30, IMPA1, ING1, ISLR2, KLB, PAEP, PLA2G10, PLAUR, PPP3R1, PTS, RARRES2, RETN, RNF31, SCGB3A2, SNCG, SPON1, TFF3, TFPI, TNFRSF10C, TNFRSF14, TNFRSF1A, TNFRSF1B, TNFSF13B, TREML2, TRRAP

Column: 13054_2025_5501_MOESM1_ESM.pdf-4-Abbreviation
Genes (70): ABHD14B, ADGRG1, AGR2, AIFM1, AKT1S1, ALDH3A1, ATP6V1F, BAMBI, BANK1, BID, CA12, CA14, CALCA, CALR, CD33, CES2, CLEC1A, CLSPN, CNTN2, CRH, CRIPTO, CSNK1D, DPP6, DSG4, EDIL3, ENTPD2, ENTPD6, EREG, FKBP5, FKBP7, GPNMB, IFNL1, IKZF2, IL15, IL32, IL3RA, ILKAP, KIFBP, KIR2DL3, KIRREL2, LEPR, LTBP3, MAD1L1, NAA10, NDRG1, NPM1, NPPC, NXPH1, PFDN2, PHOSPHO1, PMVK, PRKAB1, PRTFDC1, PSG1, PSME1, PTPN1, RBKS, RPS6KB1, SFRP1, SMOC1, SRP14, ST3GAL1, TBCB, TMPRSS15, TNFRSF13C, TOP2B, TPPP3, UBE2F, VSTM1, WWP2

Column: 13054_2025_5501_MOESM1_ESM.pdf-5-Abbreviation
Genes (65): AMN, ATP6AP2, BTC, CAPG, EGFL7, ENAH, EPO, ERBIN, FABP9, FES, FGR, FKBP1B, FOSB, FOXO1, GALNT10, HAVCR1, HPGDS, INPPL1, ITGB1BP1, KIR3DL1, LAT2, LHB, LRP1, LTA4H, MAEA, MAGED1, MAP4K5, MAX, METAP1, MVK, NBN, NCF2, NOS3, NUB1, NUCB2, PDCD1, PDGFC, PDP1, PGF, PLIN1, PLXDC1, PON2, PPM1B, PRKRA, PSMA1, PTK7, PTN, PTPRJ, PVALB, PXN, RARRES1, RASA1, RASSF2, RCOR1, RRM2B, SERPINA9, SIRT5, SMAD1, STX8, STXBP3, TIGAR, TNNI3, VASH1, WAS, YES1

Column: 13054_2025_5501_MOESM1_ESM.pdf-6-Abbreviation
Genes (51): ACTN4, ADAM10, ADAMDEC1, AGRN, AKR7A2, AP1G1, AP3B1, APOL1, ARPC2, ARPC5, ASPDH, ATOX1, B4GAT1, BIN1, CCS, CHL1, CLIC1, DNPH1, FBP2, GSTZ1, IGLL5, ISLR, LAMTOR5, LOC102724971, MAN2B1, MANBA, MASP2, MATN2, NCAM2, NHERF1, NRP1, PDLIM1, PDXK, PFAS, PGP, PGRMC1, PHGDH, PLXNB2, PODXL, PSMA7, PSMD11, PSMD3, QSOX1, RNASET2, SNAP23, SSC5D, STX7, TGOLN2, TPD52L2, TPP1, TXNL1

Column: 13054_2025_5501_MOESM1_ESM.pdf-7-Abbreviation
Genes (71): ADAMTS4, ADH1B, AHSA1, AIFM1, AKR1B10, AKR7A3, ALDH1A1, ALDH1L1, APOM, ATP5MG, ATP6V1G1, ATRN, BBOX1, BPNT1, CALU, CAVIN2, CCN5, CD5L, CILP, CPNE3, CREG1, CUTA, CYB5A, DDAH1, DDAH2, DIAPH1, DNAJA2, EFEMP2, EIF3J, EML2, ENDOD1, ENSA, FCN3, FLNB, FSTL3, FTCD, GGCT, GLRX3, GMFG, GSR, ICOSLG, IDH1, IL18BP, LANCL1, LDB3, LDHA, LYPLA1, LYPLA2, MACROH2A1, OXSR1, PDCD6, PGLS, PGLYRP1, PLIN3, RBBP9, RECK, SEC14L2, SEC31A, SGTA, SH3BGRL, SNX2, SOD1, SUSD5, TBCA, UGDH, USO1, VAPB, VNN1, VPS4B, WDR1, XPNPEP2

Column: 13054_2025_5501_MOESM1_ESM.pdf-8-Abbreviation
Genes (49): A2M, AGT, AK1, APOA1, ASS1, C1R, C3, C5, CA1, CA2, CALCA, CFB, CFD, COL1A1, COL2A1, COL3A1, CP, CST3, CSTA, F10, F12, F13A1, F2, F8, F9, GOT2, HBD, HLA-B, HP, HPR, HPRT1, IGF2, JCHAIN, KNG1, KRT14, KRT6A, LDLR, LMNA, MB, NPPA, PGK1, PIGR, PLG, PNP, SERPINA1, SERPINA3, SERPINC1, SPINK1, TIMP1

Column: 13054_2025_5501_MOESM1_ESM.pdf-9-Abbreviation
Genes (69): A1BG, AHSG, ALB, ALDOA, ALDOB, AMBP, AMY2A, ANG, ANXA1, APCS, APOA2, APOB, APOC1, APOC2, APOC3, APOE, APOH, APP, ARG1, ASL, C1QA, C1QB, C1QC, C4BPA, C9, CAPNS1, CAT, CHGB, CRP, CSTB, FGA, FGB, FGG, FN1, FTH1, FTL, FUCA1, GAPDH, GC, GNAI2, HLA-A, HPX, HRG, HSPB1, KLKB1, KRT1, LCAT, LRG1, LTF, MT1E, MT1F, MT2A, ORM1, PF4, PPBP, PRNP, PROC, RBP4, SHBG, SLC4A1, SLPI, SMR3B, SOD2, TF, TFRC, THY1, TTR, VTN, VWF

Column: 13054_2025_5501_MOESM1_ESM.pdf-10-Abbreviation
Genes (70): ALDH2, ANXA2, APOA4, APOD, APRT, ASGR2, ATP5F1B, BCHE, BPGM, C2, C8A, C8B, C8G, CA3, CAPN1, CFI, CLEC3B, CTSB, CTSD, CTSL, DBI, DCN, EIF2S1, EIF4E, ENO1, EPRS1, F13B, FABP1, FABP3, FH, FYN, GLA, GP1BA, GPI, GPX1, GSN, HEXA, HEXB, HNRNPC, HSP90AA1, ICAM1, ITGB1, KRT18, KRT8, LAMB1, LDHB, LPL, MPO, MYL1, NPM1, P4HB, PFN1, PROS1, PRSS1, PRSS2, PSAP, RPLP1, RPLP2, S100A6, S100A8, S100A9, SERPINA5, SERPINA7, SERPIND1, SERPING1, SFTPB, TPM2, TUBB, UMOD, UROD

Column: 13054_2025_5501_MOESM1_ESM.pdf-11-Abbreviation
Genes (70): ACAA1, ADH4, ALDOC, ANXA4, ANXA5, ANXA6, C1S, C4A, C4B, C7, CALM1, CD14, CD55, CFH, CHGA, CLTA, CLTB, CLU, COL1A2, COL4A2, CSF1, CST2, CTSA, CTSG, CTSH, DBH, DLD, ELANE, ESD, F7, FBP1, GAA, GIP, GSTP1, HLA-C, HSP90AB1, HSPA1A, HSPD1, IGFBP1, IL6R, KIT, KRT16, LGALS1, LPA, LTA4H, MGP, MMP2, MMP3, MYL3, PDGFRB, PFKM, PRKAR1A, PTPRF, QDPR, RNASE1, RNASE2, RPSA, SAA1, SAA2, SERPINA6, SERPINF2, SLC3A2, SOD3, SPARC, SPP1, SRGN, TFPI, THBS1, TXN, VIM

Column: 13054_2025_5501_MOESM1_ESM.pdf-12-Abbreviation
Genes (71): ACADM, ACE, ACTN1, ADH5, AKR1A1, AKR1B1, ALAD, ANPEP, ANXA3, APEH, ARSA, B4GALT1, BMP1, C6, CD59, CDH1, CETP, CKB, COL6A1, COL6A2, COL6A3, COX6B1, CPA1, CPB1, CPM, CPN1, EEF2, F5, FABP2, FABP4, FDPS, FGFR1, HCLS1, HSP90B1, HSPA5, HSPA8, ICAM2, IGF2R, JUP, KRT10, KRT5, LAMC1, LAMP1, LAMP2, LCP1, MBL2, MMP9, MT1G, MTHFD1, MYH7, NCAM1, NID1, PABPC1, PCNA, PDIA4, PEPD, PGAM2, PIP, PKM, PLS3, PRG2, PRKCSH, PVR, PYGB, RALB, RNH1, SCGB1A1, SELL, TPT1, VCAN, XRCC6

Column: 13054_2025_5501_MOESM1_ESM.pdf-13-Abbreviation
Genes (71): ACAN, ACO1, AGA, AGXT, AKR1C4, ANK1, ANXA7, ARF4, ATP6V1B2, AZU1, C4BPB, CAPN2, CAST, CBR1, CD33, CD44, CD9, CDH2, COL5A1, COMT, CSRP1, DDC, DSP, EIF2S2, ENG, EPHA1, EZR, FAH, FLNA, GM2A, GOT1, GPD1, GSTM3, HK1, HPGD, IDS, IGFBP2, IGFBP3, IL1RN, ITIH1, ITIH2, KRT4, LBP, MDK, NAGA, NQO2, NUCLEOLIN, OGN, ORM2, OSBP, PAICS, PAM, PCMT1, PECAM1, PFKL, PGAM1, PNLIP, PSMB1, PSMC3, PTMS, RAB4A, SDC1, ST6GAL1, TCP1, TGM2, TIMP2, TNXB, UCHL3, VCAM1, VCL, VDAC1

Column: 13054_2025_5501_MOESM1_ESM.pdf-14-Abbreviation
Genes (71): ACAT1, ACP1, ADH6, AHCY, ATP5F1A, AZGP1, CALR, CANX, CCN2, CD27, CFL1, CFP, CNTFR, CPN2, CRHBP, CTSS, DPP4, EEF1B2, EEF1D, EEF1G, EIF4B, FBLN1, FKBP2, GPT, GPX3, GRN, GSTM2, HNRNPA2B1, IGFBP4, IGFBP5, IGFBP6, IL1R2, IMPA1, ITGA6, LAP3, LOX, MAP4, MAPK1, MMP8, MPST, MRC1, MSN, MST1, PON1, PPIB, PROZ, PRTN3, PSMA1, PSMA2, PSMA3, PSMA4, PSMA5, PSMB4, PSMB5, PSMB6, PSMB8, PTPRG, PTPRZ1, RPS12, S100A1, S100A4, S100G, S100P, SCP2, SERPINA4, STOM, TKT, TNC, UBA1, WARS1, YWHAQ

Column: 13054_2025_5501_MOESM1_ESM.pdf-15-Abbreviation
Genes (70): ADD1, ADD2, ALDH4A1, ATIC, ATP5F1D, ATP6V1E1, AXL, BLVRB, BSG, CDH5, CHI3L1, CMPK1, COPB2, CORO1A, CPS1, CTH, ECHS1, EPHX2, ERP29, FBN1, GCHFR, GDI1, GGT5, GLRX, GPC1, GSTT1, HIBADH, HPD, HSPA4, IGFALS, KRT2, KRT9, L1CAM, LSP1, MAN1A1, MARCKS, MAT2A, MYH9, PBLD, PCK1, PDIA3, PEBP1, PGM1, PKLR, PPIF, PPM1A, PPP2R1A, PRDX2, PRDX3, PRDX5, PRDX6, PRSS3, PSMC2, RDX, RNASE4, RPL12, RPL4, RPL9, S100A11, S100A7, SAA4, SDC4, SERPINB1, SERPINB6, SERPINF1, SHMT1, SRI, STIP1, THBS4, YWHAB

Column: 13054_2025_5501_MOESM1_ESM.pdf-16-Abbreviation
Genes (69): AARS1, ACAA2, ACTR1B, AFM, AKR1C3, ALDH7A1, ALDH9A1, ATP5PO, ATP6V1A, BTD, CAMP, CAPG, CAPZA2, CAPZB, CCT3, CCT5, CCT6A, CFHR2, COL15A1, COL18A1, COMP, CRKL, DLST, FASN, GATM, GCLM, GDI2, GNPDA1, GSS, GYG1, HAAO, HINT1, HNMT, HPCAL1, HSPA9, IDH2, IL6ST, IQGAP1, KHK, LIPA, LMAN1, MASP1, MCAM, MDH1, MDH2, NAMPT, NBL1, NNMT, NSF, NUDT2, PAFAH1B1, PITPNB, PRCP, PSMB2, PSMB3, PSMC4, PTGDS, RANBP1, RBP2, RPIA, RPL29, SELENOP, SNCA, TAGLN2, TALDO1, TGFBR2, TNNT3, USP5, VASP

Column: 13054_2025_5501_MOESM1_ESM.pdf-17-Abbreviation
Genes (71): ACLY, ADK, AK2, ANTXR2, ANXA11, APLP1, ARHGDIA, ARHGDIB, ARPC4, ARPP19, BCAM, BCAP31, BID, BLVRA, CACNA2D1, CAPZA1, CCT4, CCT8, CD81, CDH11, CDH13, CDH6, COPA, COPB1, CRISP3, CTSC, DSTN, DUSP3, EIF3B, EIF4A1, EPHA4, FABP6, GALK1, GMFB, HDGF, INHBC, INHBE, IST1, LAMB2, LGALS4, LRBA, LUM, MTPN, MYL6, MYOM2, NAGLU, NAPA, NPEPPS, PGD, PLTP, PSMA6, PSMD4, RAB2A, RAB5C, RAB7A, RAD23A, RAD23B, RARS1, RENBP, RIDA, RRP1, SEC13, SLURP1, SMS, STC1, SUOX, TPD52, TPI1, TPMT, USP14, VCP

Column: 13054_2025_5501_MOESM1_ESM.pdf-18-Abbreviation
Genes (71): ACTR1A, ACTR2, ACTR3, AP2B1, B2M, BASP1, CAP1, CCT2, CLTC, CTBS, CYCS, DCD, DSC2, DSG1, DYNLL1, EFNB1, ETF1, FABP5, FBLN2, FKBP1A, FKBP3, FKBP4, GNB1, GPLD1, GRB2, GSTO1, GUCA2A, H4C1, HAMP, HBA1, HBB, HBG1, HBG2, HNRNPK, HNRNPU, HSPE1, HSPG2, LCN2, LYZ, MT1X, NPC2, NUCB1, NUCB2, NUTF2, PCBD1, PFKP, PITPNA, PPIA, PURA, RAB14, RAC1, RACK1, RAN, RAP1A, RPS11, RPS21, RPS28, S100A12, SKP1, SORD, SPTBN1, TAGLN, TNNC1, TPM4, TUBB4B, UBE2K, UBE2L3, UBE2N, YWHAE, YWHAG, YWHAZ

Column: 13054_2025_5501_MOESM1_ESM.pdf-19-Abbreviation
Genes (71): ACY1, AHNAK, AKAP12, ALCAM, AOX1, AP1B1, APOF, ARHGAP1, ART3, BAX, BST1, CALD1, CFHR1, CFHR3, CHIT1, CLC, CNTN1, COL14A1, COTL1, CRYZ, DCTN2, DPT, DPYS, DSC1, ECH1, EFEMP1, EIF4G1, ENPEP, ENPP2, FGL1, FHL1, FSTL1, GBE1, GFUS, GLO1, GSTM4, HGFAC, HNRNPD, ILF2, ILF3, IQGAP2, ITIH3, LGALS3BP, LMAN2, LRP1, LSAMP, MADCAM1, MSLN, MTAP, NID2, NOTCH2, PAK2, PCDH1, PRDX1, PRDX4, PSMD2, PSME1, PTPN12, PTPRJ, PTPRS, REG3A, SELENBP1, SEMA5A, SPP2, SPTAN1, SULT2A1, TFF3, TGFBR3, TWF1, UBE2V1, YWHAH

Column: 13054_2025_5501_MOESM1_ESM.pdf-20-Abbreviation
Genes (71): ADIPOQ, ADIRF, AOC3, ATP6AP1, BLTP2, CCL14, CDSN, CST6, CTTN, DAG1, DBN1, DECR1, DPYSL2, DSG2, DYNC1H1, ECM1, EIF4A2, EIF4H, ELOC, FCN2, FGL2, FLNC, FLOT2, FSCN1, GAMT, GAS6, HABP2, HAGH, HNRNPUL2, IGFBP7, ITIH4, KYNU, LASP1, LTBP1, LTBP2, LY6D, MAPRE1, MLEC, MVP, MYLK, NEDD8, PCBP1, PCBP2, PCOLCE, PDIA6, PEA15, PLEC, PLS1, POSTN, PPA1, PPP1R7, PSMD5, PTGES3, PTGR1, PTPA, QPCT, QPRT, RCN1, RGN, RSU1, SEPTIN7, SPARCL1, STXBP2, TGFBI, TKFC, TSN, TST, TXNRD1, UGP2, WFDC2, ZYX

Column: 13054_2025_5501_MOESM1_ESM.pdf-21-Abbreviation
Genes (71): ACTBL2, ADAMTSL2, ADAMTSL4, ADGRF5, ADGRG6, AGR3, ALDH16A1, C6orf120, CADM4, CAND1, CD109, CD163, CHRDL2, CILP2, CLEC14A, CRELD2, CSPG4, DCXR, DDI2, DMKN, FAM20C, GOLM1, HDDC3, HIBCH, HMCN2, HRNR, HYI, ITLN1, JAML, KRT77, LAMTOR1, LGALSL, LRRC47, LSR, LTBP4, MEGF8, MIA3, MINDY1, NAPRT, NAXD, NAXE, NEGR1, NIT1, NT5C, OAF, OLFM4, OSCAR, PCSK9, PDCD6IP, PDLIM3, PI16, PLA2G15, RTN4RL2, SBSN, SECTM1, SFRP4, SNED1, SULF2, SUPT6H, TANGO2, TMEM198, TOM1L2, TREML1, TSTD1, TTC38, TWF2, TXNDC5, VASN, VMO1, VWA1, WDR44

Column: 13054_2025_5501_MOESM1_ESM.pdf-22-Abbreviation
Genes (71): ABHD14B, ACO2, ANP32B, BHMT, CCT7, CFHR4, CMBL, CNDP1, CNDP2, CNN2, COL12A1, CPB2, CRELD1, DCUN1D1, DYNLL2, EFHD2, ESAM, FAHD2A, FAM3C, FCAMR, FGGY, GALM, GGH, HGD, HMCN1, HSPH1, HTRA1, ISOC1, ITLN2, KCTD12, LGMN, LPP, LZIC, MUCL1, MYDGF, MYL11, MYOC, NAP1L4, NEO1, NRCAM, OIT3, OSMR, OTUB1, PARK7, PDLIM5, PEBP4, PFDN5, PGLYRP2, PGM2, PIK3IP1, PPP1R9B, PRAP1, PRG4, PXDN, RARRES2, ROBO4, SAT2, SCLY, SCRN2, SDSL, SMPDL3A, SORT1, TBCB, TFG, TMEM40, TXN2, TXNDC15, USP47, VAT1, VPS35, WBP2

Column: 13054_2025_5501_MOESM1_ESM.pdf-23-Abbreviation
Genes (71): ACAT2, ADISSP, ANTXR1, AP1M1, BCL2L13, BDH2, BHMT2, BKGD, BOLA2, C1orf116, C1orf56, CADM1, CD248, CD93, CDHR2, CDHR5, CFHR5, CHMP4A, CHRDL1, CORO1B, CPPED1, CRTAC1, EHD1, ERP44, FGFBP2, FN3KRP, FUCA2, GDF15, GKN1, GLIPR2, GLOD4, GP6, HEBP1, HINT2, IL1RAP, JAM3, LHPP, LXN, MANSC1, MMRN2, MXRA5, NIF3L1, NIT2, NUCKS1, OLA1, OMD, PCDH12, PDCD10, PDLIM7, PHPT1, PPCS, PPIL3, RAB18, RETN, RNPEP, RTN4, SCPEP1, SDF4, SEMA4B, SH3BGRL3, SIL1, SLC38A10, SLK, SPINK5, SPON1, SPON2, TMX1, TOLLIP, VTA1, XPNPEP1, YIPF3

Column: 13054_2025_5501_MOESM1_ESM.pdf-24-Abbreviation
Genes (71): ABRACL, ADAMTS1, ADD3, AHSP, ANGPTL3, C1RL, CAB39, CALML5, CARHSP1, CD84, CDV3, CFL2, CLEC11A, CNPY2, CRYL1, CTSF, CTSZ, CYRIB, DBNL, DERA, DKK3, DMBT1, DNPEP, DPP3, FBLN5, FETUB, FIS1, GDA, GNPTG, GRHPR, HEG1, HYOU1, ITM2B, MAGED2, MAN2B2, MAT2B, MEMO1, MINPP1, MRC2, MYO5B, NDRG2, NENF, NOTCH3, NSFL1C, NUDT5, PA2G4, PACSIN2, PCYOX1, PFDN2, PLAA, PNPO, PROCR, PSME2, PYCARD, REXO2, RRBP1, RUVBL1, SEPTIN9, SERPINA10, SNX6, STAB1, STARD10, TLN1, TMED7, TMOD3, UPB1, USP15, VAPA, VDAC3, VPS29, VSIG4

Column: 13054_2025_5501_MOESM1_ESM.pdf-25-Abbreviation
Genes (65): ANKRD65, ARHGAP6, ARHGEF10, ARPC1B, ARPC3, ASAP2, CCL16, CES2, CHAD, CHST10, CLIC4, COPG1, CPQ, DENR, DNM1L, DOK2, DTNB, EMILIN1, F11R, FCGBP, FCGR3B, FCN1, FYB1, GET3, GFRA2, HEATR9, HEBP2, IPO5, KALRN, KHNYN, KIF1B, KIF2A, LAT, LECT2, LILRA1, LY75, LYVE1, MSTN, NCK2, NRP2, PGRMC2, PLXNB1, PPP1R12A, PRPSAP2, PSAT1, PSMD12, PSMD14, PSMD9, RAB27B, RGS10, SELENOF, SEPTIN4, SIGLEC16, SNX3, SPRY2, TERT, TGFB1I1, TMEM212, TNFRSF10C, TNFRSF11B, TTC36, XPO1, ZBTB5, ZG16, ZNF185

Column: 13054_2025_5501_MOESM1_ESM.pdf-26-Abbreviation
Genes (68): ABHD16A, ADH1C, ALPL, AMH, AP2A1, ARL6IP5, ASMTL, ATE1, BANF1, BGLAP, CDS2, CIAO1, CLSTN1, CS, CST1, CYB5R3, ECM2, EGFR, ENTPD5, ERN1, F11, FLOT1, GCG, GLUD1, GRAP2, GYPA, GYPC, H6PD, IGF1, IPO7, ITGB2, ITGB3, KRT6B, LETM1, LILRB5, MPIG6B, MT-CO2, OLFM2, OTC, PAPLN, PCCA, PCCB, PDE5A, PGM3, PLA2G1B, PPM1B, PRDM1, PRH1, ROCK2, RPN1, RPN2, RTN2, S100B, SEC22B, SEMA7A, SERPINE1, SKAP2, SLC25A5, SPTA1, STC2, STK10, STX11, SVIL, TGFB1, TMEM63A, TNFSF13, TNNC2, TUBB4A

Column: 13054_2025_5501_MOESM1_ESM.pdf-27-Abbreviation
Genes (71): ACP5, ADH1A, ATP2A2, CCDC175, CCL5, CD36, CD99, CEACAM1, CKM, COL11A2, COX7A2, CSF1R, DARS1, ENO2, ENO3, EPB41, EPB42, EPHX1, EPX, ETFA, FCGR2A, FCGR3A, G6PD, GALT, GHR, GLUL, GP1BB, GP9, GSPT1, GSTM1, H1-2, H1-4, H1-5, HGF, HLA-E, HMBS, ITGA2B, ITGA5, ITGAM, KRT13, KRT3, LIPC, LYN, MET, MGST1, MIF, NME1, PF4V1, PLEK, POTEJ, PRKCA, PRKCB, PRPS2, PTMA, PTPRC, PYGL, PYGM, RAC2, RPLP0, SELE, SELP, SERPINE2, SLC2A1, SLC2A3, SPN, SPTB, SRC, SRP19, SULT1A3, TPM1, TPM3

Column: 13054_2025_5501_MOESM1_ESM.pdf-28-Abbreviation
Genes (71): ACSL1, ADSL, ADSS2, AGL, ALOX12, ANOS1, ATF6, ATP5PB, BGN, CA6, CASP14, CBS, CD34, CD58, CES1, CKMT2, CR1, CR2, CTNNB1, CTPS1, DDOST, ETFB, FCER1G, FLT4, GART, GBP1, GCA, GMPR, GNAZ, GP5, HADHA, HMGCL, HSD11B1, HSPA1L, ICAM3, IL12A, IMPDH1, ITGA2, IVD, KIF5B, KRT15, LAMA2, MAOB, ME2, MGAT1, MYL9, NT5E, NTS, PCSK6, PI3, PRKACA, PRKACB, PRKAR2B, PSMB10, PSMB9, PTGS1, PTPN6, PTPRB, PTPRD, PTPRM, PTX3, PZP, RAB6A, SDHA, TARS1, TBXAS1, THBS2, TIE1, TMOD1, TPP2, TYMP

Column: 13054_2025_5501_MOESM1_ESM.pdf-29-Abbreviation
Genes (68): ACADSB, ACADVL, AKR1D1, ALDH5A1, APOC4, ARCN1, ARRB1, CARS1, CASP3, CASP6, CCL18, CPT1A, CRIP1, CSK, DAP, ECE1, ECI1, EFNB2, EIF5, EMD, EPS15, FNTA, GCLC, GNAQ, GPD2, HAL, HK3, HMGCS2, HNRNPA3, HSD17B4, HSPA13, KIF11, LEP, LEPR, LIMS1, MAN2A2, MANF, ME1, METAP2, MFAP4, MMP14, MNDA, MVD, NAP1L1, NCKAP1L, NOTCH1, PIP4K2A, PMEL, PPM1F, PREP, PSMD7, RANBP2, RAP1GDS1, RPS5, ST13, STAT1, SUCLG1, SULT1A1, SYK, THBS3, THOP1, TMED10, TUFM, UBA7, VAMP7, WAS, XDH, YARS1

Column: 13054_2025_5501_MOESM1_ESM.pdf-30-Abbreviation
Genes (71): ABAT, ACTB, ACTG1, ADAM17, AKR1C1, AMPD2, ATP5ME, ATP5MF, BTK, C1QBP, CDC42, COL10A1, COPS2, COPZ1, CORO7, CTSW, DMTN, DST, FCGRT, GALNT1, GALNT2, GNB2, GNG11, GNG2, GUCY1A1, H3C1, HMGCS1, HYAL1, IL13RA1, IL33R, ITGA1, JAG1, KLC1, KRT17, KRTDAP, MAT1A, MERTK, MGAT2, MGAT5, MPP1, NCBP1, NEXN, PAFAH1B2, PLOD1, PPP1CA, PPP1CB, PPP3CA, PPP3R1, PRKCD, PRPS1, PSMC1, PSMC5, PSMC6, PTPN11, RAB10, RAB15, RAB1A, RAB5B, RAB8A, RAP2B, RBX1, RELN, RHOA, RPL10A, SCRN1, TEK, TGM3, TUBA4A, UBASH3A, UBE2M, UFM1

Column: 13054_2025_5501_MOESM1_ESM.pdf-31-Abbreviation
Genes (71): ACOX1, BAAT, BLMH, CAMK1, CAMK2D, CCL15, CD226, CDC37, CKAP5, CLINT1, CUL1, CUL2, CUL3, DCTN1, DPYD, DSC3, EIF2B1, EIF3A, EXT1, FAP, FLII, GALE, GANAB, GNA13, GNMT, GPNMB, GPS1, IHH, IL18, ILK, ITGA7, KARS1, KPNB1, LAMA4, LCP2, MAPK14, MAPRE2, MFAP5, MMRN1, NCAPD2, NECTIN1, NTRK2, PAFAH1B3, PDIA5, PIN1, PLA2G7, PMVK, PON3, PSMD6, PTK7, PTPRK, RAB11B, RAB32, RAB35, RASA3, ROCK1, SEMA3F, SEPTIN2, SEPTIN6, SHH, SLMAP, SNTB1, STIM1, STK4, TP53BP1, TRAP1, TRIP10, TTLL12, UAP1, UBE2V2, ZMYND11

Column: 13054_2025_5501_MOESM1_ESM.pdf-32-Abbreviation
Genes (68): ABI3BP, ADAMTS13, ANGPTL8, ANKAR, APOA5, B3GNT8, BNC2, C6orf163, CACHD1, CCDC80, CDON, CNST, COPS6, CYFIP1, DOK3, DPP9, EPHA10, ERAP2, ERICH3, FAT4, FBXO33, FERMT3, FLG2, GLRX5, GLYAT, GPRIN1, GUK1, HADH, HBM, HSD17B12, IAH1, INF2, ITIH5, KPLCE, KPRP, KTN1, LRRN1, LY6G6F, MAMDC2, MAN2A1, MAVS, NBEAL2, NT5DC1, OGFRL1, P3H1, PAMR1, PCK2, PEAR1, PGM2L1, PKHD1L1, PLXDC2, PM20D1, PRUNE1, PTRHD1, QSOX2, RASGRP2, SCARA5, SDK1, SERPINA11, SND1, SVEP1, TADA2B, TATDN1, TBC1D10B, TREML2, UNC13D, VPS26B, YOD1

Column: 13054_2025_5501_MOESM1_ESM.pdf-33-Abbreviation
Genes (71): ABCA6, ABI1, ADGRG2, ADSS1, AEBP1, ANGPTL6, AP2M1, APPL2, ARHGAP18, ARHGAP45, ARHGEF19, ARPC1A, ART4, ATP2A3, BPIFB1, BPIFC, BRK1, C9orf40, CA13, CAGE1, CCDC54, CD99L2, CEP192, CLYBL, CMIP, CNTN4, COPS5, CRLF3, DNAH5, DPF1, ECHDC2, ECHDC3, EXT2, FAM162A, GSPT2, IGDCC4, KRT78, LILRA3, LRRC15, LRRC59, MAPK1IP1L, MCOLN3, MYCT1, NHLRC2, NPLOC4, NRGN, OSTF1, PASD1, PCYOX1L, PHYHIP, PLD4, PLD5, PLXDC1, POMGNT1, RAB8B, RDH11, SCFD1, SCG3, SCUBE3, SLC38A6, SLC9A9, SYTL4, TMBIM1, TMEM132C, TMPRSS6, TNPO1, TNS4, TSKU, TSPAN14, UBASH3B, UNC80

Column: 13054_2025_5501_MOESM1_ESM.pdf-34-Abbreviation
Genes (70): AKAP19, ALDH8A1, AMDHD1, ANGPTL4, ARPC5L, ARSG, ASIC4, ASPN, ATF6B, C1QTNF3, CCDC126, CERS2, CFAP54, CHID1, CMTM5, CNPY3, COLEC11, COPS4, CPNE1, CXCL16, CXorf58, DOK1, EDEM3, ESYT1, FAM117A, FAM20A, FCRL5, GTPBP2, HDHD2, L3HYPDH, LHX5, MED30, MEGF10, MEGF9, MGLL, MMAB, MMP19, NELL2, NLN, NR1H4, NT5C3A, OLFM1, ORAI3, PCYT2, PDGFD, PHB2, PPA2, PSMB7, PSMD1, PTPN18, PYM1, RAB1B, REEP6, REG4, RIPOR3, RUFY1, SCGB3A1, SEPTIN5, SORCS2, SPTBN4, SUCLG2, TAOK3, TSC22D3, TSNAX, TUBA1C, TXNDC17, UBE2O, UROC1, VPS25, ZNF75A

Column: 13054_2025_5501_MOESM1_ESM.pdf-35-Abbreviation
Genes (71): ACSS2, ADA2, ADGRL4, APMAP, ARL8B, B3GNT2, BIN2, BPNT2, CASS4, CBLN4, CHCHD3, CHMP4B, CLEC1B, CMTM6, CNTN3, COPS7B, DNAAF2, DNAJB11, DPEP2, DPM3, ECHDC1, EHD3, EPS15L1, ERAP1, EXTL2, FN3K, GAREM1, GMPR2, GRPEL1, IFT80, KIF15, KRT84, LAMTOR3, LANCL2, LIMA1, MARCO, MEPE, MFSD1, MRS2, MVB12B, NANS, NECTIN3, NLRC4, NTM, OLFML3, PARVB, PCDH18, PCDH9, PDGFC, PEF1, PIPOX, PLSCR4, PSTPIP2, RAB6B, RGCC, SACM1L, SAR1A, SEMA3G, SEPTIN11, ST6GALNAC1, STK26, SUCLA2, TBC1D13, TJP2, TMT1A, TOR4A, TUBA8, TUBB1, UGGT1, VSIR, XPNPEP3

Column: 13054_2025_5501_MOESM1_ESM.pdf-36-Abbreviation
Genes (58): ARFGEF2, ASAP1, CHORDC1, CLCA2, CNOT1, COLEC10, COPS3, CORO1C, DAAM1, DDX25, DHRS7, DMGDH, DNM3, FAF1, FBXO7, FHOD1, GDF2, GLS2, GLTPD2, GSTK1, HAO1, HPSE, INAFM1, ITGA11, KIF25, LILRA5, LIPG, LRRFIP2, LSM2, MCTS1, MID2, MMP24OS, NACA, NAGK, NAGPA, NCKAP1, NUDC, PLXND1, PRG3, PRR23D1, PSMD13, PTBP2, RAB21, RAI2, RBM19, SAR1B, SARDH, SH3BGRL2, SHPK, SLC5A10, STK24, STOML2, STRAP, TNN, TRHDE, UBAP1L, WASF2, XPO7

Column: 13054_2025_5501_MOESM1_ESM.pdf-37-Abbreviation
Genes (70): ADAMTS3, AHCYL1, ATP5PD, ATP6AP2, CA12, CBR3, CCN1, CDH16, CHMP2A, CLIC2, CLN5, COCH, CTNND1, CUBN, DNASE2, DYNC1LI2, EFCAB14, EIF3D, EIF3F, EIF3G, EPB41L2, FABP7, FZD6, GIPC1, GOLIM4, GPR37L1, HNRNPDL, HNRNPR, HSBP1, HSPB6, IMPA2, LAMA5, MGAM, NARS1, NDUFAB1, NDUFS6, NOL3, PDCD5, PFDN6, PI15, PLIN1, PMM2, PPP6R2, PRMT5, PROM1, PSCA, PSMD10, RNF13, SDCBP, SIRPB1, SLC17A3, SLC22A2, SMIM24, SPAG9, SPINT1, SPINT2, SUPT5H, SYNCRIP, SYNM, TAX1BP3, TCAP, TMPRSS2, TOM1L1, TSPAN1, TSPAN6, UPK2, UPK3A, VGF, VPS26A, YKT6

Column: 13054_2025_5501_MOESM1_ESM.pdf-38-Abbreviation
Genes (66): ABCB1, ADAMTS2, ADGRL1, AP2A2, ASGR1, ATP1A1, ATP1B1, AVP, BAG3, CALB1, CD74, CELA2B, CGA, CLPS, CLPX, CPD, CRYAB, CSPG5, CST7, EGF, FCER2, GBA1, GH1, GLS, H1-0, HPN, HSPA4L, ISG15, KLK1, KLK3, KRAS, LY6H, MATN4, MELTF, MME, MOCS2, MPZL1, MSMB, NAPSA, NGFR, NPTXR, NUDT3, PDGFA, PDGFB, PENK, PLAU, POMC, PRSS23, REG1A, RPS17, SCG5, SCGB1D2, SEMG1, SLC22A5, SLC34A2, SLC4A2, SNAP29, SNCG, SORBS2, STBD1, TFF1, THBD, TXNDC12, UNC5C, VIP, ZFPL1

Column: 13054_2025_5501_MOESM1_ESM.pdf-39-Abbreviation
Genes (69): ACP2, ACP3, ACR, ACYP2, ALPI, ARSB, ATP6V1B1, CD63, CD7, CNP, COX5B, CPE, DBT, DEFA4, DES, DLAT, DPEP1, ELN, EPCAM, FDX1, FOLR1, FOLR2, FURIN, GAP43, GGT1, GLB1, GNAI3, GNS, HARS1, HMOX1, HNRNPL, IFI30, IGLL1, KRT19, KRT7, LIF, MAP2, MAPT, MLN, MUC1, MYH1, NDUFV2, PAEP, PATE4, PDGFRA, PRKAR2A, RALA, RBP1, RNASE3, RPS2, SCG2, SLC2A2, SLC5A1, SLC9A1, SLURP2, SMPD1, SNRPA, SNRPA1, STMN1, TACSTD2, TNFRSF1A, TNNI1, TSPAN8, UCHL1, UROS, VIL1, XRCC5, YBX3, ZNF708

Column: 13054_2025_5501_MOESM1_ESM.pdf-40-Abbreviation
Genes (70): ADM, AOC1, APEX1, AQP1, ATP2B1, BTF3, CA4, CALML3, CD38, CD40, CD68, CDH3, CEACAM8, CEL, COL5A3, CRABP1, CRABP2, CTNNA1, DNAJB1, DNAJB2, DNASE1, EDNRB, EPHA2, EPHB2, F2R, FBL, FCGR2C, FGFR2, FGFR3, FGFR4, FST, GALNS, GCSH, GK, GNA11, HMGB2, HNRNPH1, HNRNPH3, HRC, ITGA3, KLK2, KLRK1, LCN1, LMNB1, LMOD1, MMP11, MPI, NEB, OMG, PFN2, PGC, PTBP1, PVALB, RAB3B, RPL13, RPL22, RPS3, SDC2, SERPINB3, SFN, SFPQ, SLC2A5, SLC5A2, SLC6A1, SPINK2, SPR, SPRR1A, TNFRSF1B, U2AF2, VARS1

Column: 13054_2025_5501_MOESM1_ESM.pdf-41-Abbreviation
Genes (70): ACVR1B, AMPH, ANP32A, AQP2, ARFIP1, ARL3, ARSF, ASPA, BAG6, CCN3, CD200, CPA2, CRISP1, CRK, CSRP3, CTSO, CXCL12, EFNA5, EPHB3, EPHB4, FHIT, FMO5, FOLR3, FXYD2, GALC, GAS1, GPC3, GPX4, HNRNPF, HNRNPM, HSPA2, IFNAR2, KRT20, MAP1B, MECP2, MTHFS, MYH11, MYOM1, NPTX2, NUDT1, PCP4, POLR2H, PPT1, PRELP, PSMD8, PTGER3, PTTG1IP, RAB27A, REG1B, RPL21, RPL27A, RPL35, RPL5, RPS19, RPS9, SCNN1G, SERPINB10, SERPINB5, SERPINB9, SGSH, SLC12A2, SLC12A3, SPINT3, SUB1, TFPI2, TGFBR1, TGM4, UQCRFS1, VDAC2, VEGFC

Column: 13054_2025_5501_MOESM1_ESM.pdf-42-Abbreviation
Genes (70): ACVR1, ADAM8, ALDH6A1, APLP2, ARF6, ATP6V0D1, CDH15, CMC4, CSE1L, CX3CL1, CXADR, DAB2, DEFA3, DEFA6, DEFB1, DLK1, EDDM3B, EIF6, ERH, EWSR1, FAM3B, FOLH1, GDF10, GP2, HNRNPH2, HSD11B2, HTRA3, JAM2, KGD4, LMNB2, LRP2, MAP1A, MUC2, MUC5AC, MYBPC1, OLR1, PLAUR, PPP2R2A, PSPH, RBP5, ROR2, RPL11, RPL18, RPL18A, RPL23A, RPL30, RPL37A, RPL6, RPS13, RPS14, RPS18, RPS25, RPS3A, RPS6, RPS8, SEMG2, SET, SH3BGR, SIRPA, SLC25A3, SLC3A1, SLC7A9, SPINK7, SRPX, SRSF3, TFF2, TIAL1, TNFRSF17, VAMP2, YBX1

Column: 13054_2025_5501_MOESM1_ESM.pdf-43-Abbreviation
Genes (71): ADAM15, ADAM9, ADRM1, AIMP1, AIMP2, ANK3, ASAH1, ATP6V1F, BMPR2, C3AR1, CAPRIN1, CAPS, CARTPT, CDH17, CHD4, CHRNA2, CIRBP, CNN3, CPSF6, CRYM, DDB1, DDR1, DDR2, DLG1, DYNC1I2, ELAVL1, ELOB, EPHA7, FXN, GUCA2B, HMGXB3, IDI1, LOXL1, LRRC14, MEP1A, MFGE8, MOG, MYBPH, NONO, PAK1, PDAP1, PDE3A, PDZK1IP1, PICALM, PLCL1, PNOC, PPP1R1A, PRSS8, PTPRN, PUDP, RTN1, SAFB, SF1, SF3A1, SF3B2, SIGLEC14, SLA, SLAMF1, SLC12A1, SLC39A14, SNTB2, SPOCK1, SQSTM1, SRSF1, SRSF5, SRSF7, SRSF9, SYPL1, TPD52L1, TRIM28, TRIP6

Column: 13054_2025_5501_MOESM1_ESM.pdf-44-Abbreviation
Genes (71): AHNAK2, ANKRD36C, ARHGAP17, ARHGEF18, ASRGL1, BCL2L15, BROX, CAVIN1, CD276, CD300E, CD300LG, CD302, CHMP1B, CLEC10A, CLEC4G, COBLL1, COL28A1, COLEC12, CPZ, CREB3L3, DHRS11, DLK2, EGFL6, ENOSF1, EYS, FAHD1, FAM114A1, FBLN7, GALNT7, GDF7, GGT6, GPR180, HDGFL2, HOGA1, IGFL1, LACTB2, LAIR1, LAYN, LCN15, LILRA6, LRRFIP1, LYPLAL1, MDP1, MUC6, NCR3LG1, NHLRC3, NR2C2AP, OGFOD3, PCP2, PDXDC1, PDZK1, PLA1A, PLD3, POLR2M, PRRT2, PSMG4, QNG1, RCSD1, RPS27L, SCUBE1, SHISA6, SLC25A24, SLC36A2, SLC5A12, SLC6A19, STEAP4, STX12, TFAP2E, THSD4, TP53I3, TXNDC11

Column: 13054_2025_5501_MOESM1_ESM.pdf-45-Abbreviation
Genes (71): ATP6V0A1, C5orf15, CADM2, CADM3, CANT1, CD177, CD300LF, CHD5, CNNM3, DNER, DPH3, ELSPBP1, ENAH, FAM151A, FAM174A, FAM3D, FUBP1, GLG1, GNPDA2, GPD1L, GPRC5A, HAVCR2, IGSF8, ITFG1, KHSRP, KIAA0319L, KLK6, LEAP2, LILRB4, LMO7, LRRN4CL, MED8, MTURN, MUC20, MZB1, NALCN, NDRG1, NECAP1, NECTIN2, NPW, PATE1, PCSK5, PLBD2, PNPLA6, PSMF1, PTER, PTGR2, PTPRN2, RELT, RHOXF1, RNASE6, RNF149, RPE, SERBP1, SFRP1, SHISA5, SLC13A3, SLC22A8, SLC47A1, SMPDL3B, SORL1, SPRYD4, SUMF2, SVIP, THAP4, TNFRSF14, TTN, UBXN4, UFD1, ZBED8, ZG16B

Column: 13054_2025_5501_MOESM1_ESM.pdf-46-Abbreviation
Genes (71): AAMDC, ABCA2, ACE2, ACY3, ADI1, APIP, C11orf68, CALML4, CGREF1, CHCHD5, CLIC6, CLSTN3, CPVL, CRISPLD2, DPY30, EHD4, EIF2A, EMILIN2, EPS8L2, FZD8, GGACT, GMPPA, GORASP2, GPA33, HDHD3, IDI2, IGFLR1, ITPA, KIRREL1, LNPK, LRRC19, METTL26, MIEN1, MXRA8, NECTIN4, NEU1, NIBAN1, NIBAN2, NPL, PACSIN1, PAIP1, PAPPA2, PBDC1, PDCD1LG2, PI4K2A, PITHD1, PLIN4, PRADC1, RANBP3, RBKS, RBM14, RMDN3, RWDD1, S100A13, SERPINI1, SLC22A12, SLITRK1, SORBS1, ST6GAL2, THTPA, TINAGL1, TMEM59, TNMD, TSG101, TWSG1, ULBP2, VAMP8, VSIG2, WDR77, WNK1, ZNF350

Column: 13054_2025_5501_MOESM1_ESM.pdf-47-Abbreviation
Genes (71): A1CF, ADGRL3, ADPRS, AK3, ANGPTL2, ARMC1, ATP6V1H, BCLAF1, BPIFA1, CD209, CD300A, CD320, CHMP5, CISD1, CLTRN, CNTNAP2, CRIM1, CYTL1, DKK2, DPP7, DYNLRB1, EML4, ENOPH1, FAM120A, FLRT3, GINM1, GNG12, GPHN, GPRC5B, GPRC5C, HACD3, HDAC6, HSPB7, INTS6, KLK11, LTBP3, MIOX, MSRA, MUC5B, MYG1, MYH2, MYOT, MYOZ1, MYOZ2, NECAP2, NPDC1, OGFR, PARVA, PCOLCE2, PCSK1N, PCTP, PRND, PUF60, RCC2, SAE1, SCUBE2, SHFL, SIAE, SLAIN2, SLC17A5, SLC22A11, SLC23A1, SPRR3, SUSD2, TBC1D24, TMEM106B, TMEM184C, TNFRSF12A, TOMM22, UQCR10, VPS28

Column: 13054_2025_5501_MOESM1_ESM.pdf-48-Abbreviation
Genes (33): ADGRG1, AP1M2, APOBEC2, ATP6V1D, BAIAP2, CHCHD2, COL17A1, EIF3L, ENPP4, EPB41L3, EPDR1, IFT25, LAMP3, MFHAS1, MYO6, PKIG, PPT2, RNF114, RUVBL2, SBDS, SCIN, SLC22A13, SLC22A14, SNX12, SNX5, SNX9, SRRM2, ST14, SUGT1, SYNPO2, TNFRSF11A, TSC22D4, USH1C

Column: 13054_2025_5501_MOESM1_ESM.pdf-57-DM; 13054_2025_5501_MOESM1_ESM.pdf-58-DM
Genes (21): ACTBL2, AIFM1, ATOX1, CASP3, COL6A3, CSNK1D, CTF1, DCXR, DUSP3, FBN1, FLOT2, GPRC5A, LHB, MAEA, MAX, MPO, PRKAB1, RASSF2, SIRT5, SMAD1, SMS

Column: 13054_2025_5501_MOESM1_ESM.pdf-57-HTN; 13054_2025_5501_MOESM1_ESM.pdf-58-HTN
Genes (17): ADAM15, ADGRG1, AOC1, APOA4, APOH, CTSZ, DLK1, EPHB4, GGT5, GSR, LTBR, MYL6, NEFL, NPPA, PCSK9, PGF, SCLY

Column: 13054_2025_5501_MOESM1_ESM.pdf-60-Protein_Timepoint
Genes (57): AIFM1, AKT1S1, ALDH3A1, ATP6V1F, BAMBI, BID, CA12, CA14, CALCA, CALR, CAPG, CARHSP1, CD33, CLEC1A, CRIP2, ENAH, ENTPD2, FAS, FHIT, FOSB, GSTP1, HMOX2, HPGDS, IFI30, ILKAP, IMPA1, KLB, LRP1, LTBP3, MAD1L1, MAGED1, MB, MEPE, MVK, NDRG1, NPPC, NUB1, NUCB2, PFDN2, PGLYRP1, PLIN1, PRTN3, PSME1, PTS, PVALB, RBKS, RCOR1, RETN, RRM2B, SNCG, TIGAR, TIMP4, TNFRSF11B, TNFRSF13C, TNFRSF14, TOP2B, VSTM1

Column: 13054_2025_5501_MOESM1_ESM.pdf-62-Unnamed_1
Genes (55): AGR2, AIFM1, AKT1S1, ALDH3A1, ANXA10, ATP6V1F, AZU1, BID, CALCA, CARHSP1, CCL2, CPB1, CRIP2, ENAH, EPO, EREG, FAS, FGR, FHIT, GDF15, GSTP1, HMOX2, HPGDS, IGFBP1, IGFBP7, ILKAP, IMPA1, MAD1L1, MAGED1, MB, MMP9, MVK, NAA10, NBN, NCF2, NDRG1, NOS3, NPM1, NUB1, NUCB2, PFDN2, PLIN1, PSME1, PTN, PVALB, PXN, RBKS, RCOR1, RRM2B, SERPINA9, TIGAR, TMPRSS15, TNFRSF11B, TOP2B, TPPP3

Column: 13054_2025_5501_MOESM1_ESM.pdf-63-Unnamed_0
Genes (34): BAMBI, CA12, CA14, CALR, CAPG, CD33, CLEC1A, CSTB, ENTPD2, FABP4, FOSB, IFI30, KLB, LRP1, LTBP3, MEPE, MMP3, NEFL, NPPC, PGLYRP1, PLA2G10, PLAUR, PRTN3, PTK7, PTS, RETN, SNCG, TFF3, TIMP4, TNFRSF13C, TNFRSF14, TNFRSF1A, TNFRSF1B, VSTM1
